Paper: PMC4274867
Source: Rummagene, which extracts columns of genes from supplementary tables. Genes are given as human symbols even where the study used another organism, and not in the table's order.

Column: DM2014-123165.nxml--Gene_symbol
Caption: hippocampal CA1 region at fold change of severe AD versus NC < 0.6 (Supplementary **Table 4**)  The set of 12 DEGs downregulated in the hippocampus of Japanese AD patients identified by microarray data analysis of GSE36980 corresponding to RNA-Seq data analysis of SRA060752NeuroD6CACNG3SERPINF1HCN1PTPN3ENC1HS6ST3GRIN2ANRN1KRT222CRYMPHACTR1
Genes (11): CACNG3, CRYM, ENC1, GRIN2A, HCN1, HS6ST3, KRT222, NRN1, PHACTR1, PTPN3, SERPINF1
